Gene lists read by software from the paper's tables and supplementary files (Rummagene). Names were converted to human gene symbols, whatever the organism studied; row order is not kept.

Genes (12): IDH1 FLT3 ASXL1 KMT2A DNMT3A MECOM NPM1 RUNX1 IDH2 TET2 CEBPA WT1
Column: oncotarget-05-916.nxml--Unnamed_0

Paper: PMC4011594
